Paper: PMC9708584
Gene lists read by software from the paper's tables and supplementary files (Rummagene). Names were converted to human gene symbols, whatever the organism studied; row order is not kept.

Column: 41379_2022_1127_MOESM1_ESM.docx-0-ABCB1_MDR1
Caption: (cases 3, 5, 6 and 7) with sufficient sample materials according to previously described protocol2**1**  Supplementary materials
Genes (56): BRD4 AR AKT2 ADH1C BMPR1A BCR AKT3 ABCB4 B2M ATF1 CBL ATIC CD74 ARID1B APC BRCA1 CCND1 ADGRB3 BRAF BAP1 BUB1B AMER1 ADH1A ATRX AIP BAD BAX BRCA2 BARD1 AURKA ERCC1 AURKB ATR BLM ASXL1 CBLB ASCL4 AKT1 BTK BRIP1 ARID2 CASP8 ADH1B ARID1A BAK1 ATM ARID5B AXIN2 BCL2 ALK ALDH2 ARAF CCNE1 AXL BTG2 BIRC3

Column: 41379_2022_1127_MOESM1_ESM.docx-0-CDC73
Caption: (cases 3, 5, 6 and 7) with sufficient sample materials according to previously described protocol2**1**  Supplementary materials
Genes (55): CHEK2 CRKL ERBIN CTLA4 EPHA3 CDKN1C CYLD CDK10 CDK6 CYP2A6 DICER1 CTCF CEBPA CUL3 CDH1 ERBB4 IDH1 CDKN2B EPAS1 CDKN1A DLL3 DENND1A CSF1R DNMT3A ERBB3 CUX1 CHEK1 CDKN2A CYP2D6 EML4 EPHA5 DAXX CYP2A7 EP300 CHD4 CTNNB1 EPHA2 DDR2 CYP3A5 CREBBP CDK4 EPHB2 EPCAM DUSP2 CXCR4 CDKN2C CYP19A1 EGFR DPYD CYP2A13 CDKN1B CDK8 DHFR CDK12 CEP57

Column: 41379_2022_1127_MOESM1_ESM.docx-0-ERCC2
Caption: (cases 3, 5, 6 and 7) with sufficient sample materials according to previously described protocol2**1**  Supplementary materials
Genes (59): GSTM1 GATA6 FANCI GSTP1 EXT2 GNAS GATA2 GSTM4 FGFR2 HDAC9 HSD3B1 FLT4 ERCC4 FANCC GRM8 FANCF ETV6 HNF1B FGF19 GRIN2A EZH2 ERCC3 FANCG EWSR1 FAT1 GSTM5 ESR1 FLCN ERCC5 FANCA FRG1 FGFR3 ETV1 FLT3 ETV4 FANCL FH FGFR1 GSTT1 GRM3 GATA1 MTHFR FANCM FANCE EXT1 GNA11 FOXP1 HRAS HDAC2 FANCD2 HGF FGFR4 HNF1A GATA3 HLA-A GATA4 GNAQ FOXA1 FBXW7

Column: 41379_2022_1127_MOESM1_ESM.docx-0-IDH2
Caption: (cases 3, 5, 6 and 7) with sufficient sample materials according to previously described protocol2**1**  Supplementary materials
Genes (55): MLH1 KLLN MGMT KRAS IGF1R JAK3 MET JARID2 MRE11 LMO1 MITF KITLG MECOM MCL1 KDM5A LZTR1 IGF2 LYN MEF2B MLH3 KIF1B INPP4B KDM6A JUN MEN1 MSH2 KMT2B IKBKE KMT2C MAX IFNGR1 JAK1 MAP3K4 MDM4 MLLT3 KIT LRP1B MAP2K4 JAK2 MPL MLLT1 MSH6 IL7R KIF5B IRF2 MDM2 PRF1 MED12 IFNG AFDN KEAP1 IKZF1 MAP4K3 LHCGR MAP3K1

Column: 41379_2022_1127_MOESM1_ESM.docx-0-MTOR
Caption: (cases 3, 5, 6 and 7) with sufficient sample materials according to previously described protocol2**1**  Supplementary materials
Genes (58): NFKBIA NKX2-4 PIK3R2 POLE NCOR1 POLD3 PDE11A PIK3R1 PLK1 PIK3C3 PIK3CA PRKN NBN PMS2 NPM1 MUTYH NOTCH3 NQO1 NTRK1 PHOX2B NTRK3 PAK3 NTRK2 NOTCH1 MYC PGR NF2 MYD88 NRG1 PMS1 POLD1 MYCL NSD1 PARP1 MYCN PRDM1 POT1 PPARD NF1 PPP2R1A NAT1 NOTCH2 NRAS NFE2L2 NKX2-1 PAX5 PALLD MYH9 PLAG1 PARP2 PBRM1 PDK1 PDGFRA SOX1 PALB2 POLH PDGFRB PKHD1

Column: 41379_2022_1127_MOESM1_ESM.docx-0-PRKACA
Caption: (cases 3, 5, 6 and 7) with sufficient sample materials according to previously described protocol2**1**  Supplementary materials
Genes (58): SDHB SLC7A8 PRSS1 PRKCI SMAD2 RAD50 RAC1 RELN RUNX1 SOS1 SDHA RUNX1T1 RECQL4 RAD51C RARG RICTOR SF3B1 PRKACG PTPN13 RAD51D QKI SMARCB1 PTEN RB1 RAF1 PTCH1 SMAD3 RAD54L ROS1 RAC3 RASGEF1A SETD2 SLC3A2 PRSS3 RNF43 RET RAD51B SMARCA4 SMAD7 SDC4 SMO SDHC RRM1 PRKAR1A SGK1 PTPN11 PTK2 RHOA PRKDC PTPRD SDHD RARA RPTOR SLC34A2 SBDS SETBP1 SMAD4 RAD51

Column: 41379_2022_1127_MOESM1_ESM.docx-0-SOX14
Caption: (cases 3, 5, 6 and 7) with sufficient sample materials according to previously described protocol2**1**  Supplementary materials
Genes (58): XRCC1 TP53 TP63 TUBB3 VEGFA XPA STAT3 U2AF1 WAS TSC1 YAP1 TMEM127 TUBB6 SRC STT3A TSC2 TTF1 SUFU ZNF2 VHL SPRY4 CDA TET2 TAP1 TMPRSS2 VAMP2 SOX21 WT1 TNFSF11 UGT1A1 ZNF217 TAP2 TGFBR2 SPOP TYMS THADA TOP2A TSHR ZNF703 SOX2 TERT TOP1 STAG2 STK11 TUBB4A TNFRSF14 TPMT TNFRSF19 CCN6 TEKT4 TUBB4B XPC STMN1 TNFRSF11A WRN TNFAIP3 TEK SRY
